Paper: PMC12495223
Source: Rummagene, which extracts columns of genes from supplementary tables. Genes are given as human symbols even where the study used another organism, and not in the table's order.

Column: mmc2.xlsx-Supplementary_Table_6-Unnamed_1
Genes (40): NTNG1, LRP1B, GRB2, VAT1, WDR72, METTL21C, GIGYF2, ABCB5, ROBO2, BDNF, GPC5, ANOS1, PTPRC, ADGRB3, PSMD7, IFI35, GLI3, MTA3, IKZF1, POU1F1, CDH12, EPHA7, DLK1, KIF18A, PTPRS, DOCK3, EPC2, SEMA3E, WDR25, AKT3, DIO3, CDH7, CDH19, EVA1A, DGKB, NCOR2, VWC2, ZPBP, IGF1, GRID2
